Paper: PMC6115813
Gene lists read by software from the paper's tables and supplementary files (Rummagene). Names were converted to human gene symbols, whatever the organism studied; row order is not kept.

Column: nutrients-10-01057.nxml--Gene
Caption: dehydrogenase (GAPDH) (NM_017008.4) and hypoxanthine phosphoribosyl transferase (Hprt1) (NM_012583.2) were used as housekeeping genes (**Table 1**)  Specifications and details of target and reference genesPPARγSLC10A2CFDPNPLA2COL1A1HPRT-1GAPDH
Genes (5): CFD, COL1A1, GAPDH, PNPLA2, SLC10A2
